Gene lists read by software from the paper's tables and supplementary files (Rummagene). Names were converted to human gene symbols, whatever the organism studied; row order is not kept.

Genes (10): ADAM10, RAB27A, EDNRB, CTNNB1, CALU, ACTB, TYRP1, TRPM1, DCT, CPQ
Column: mv-v18-1813.nxml--Gene
Caption: the cDNA subtraction, the expression level of ACTB (housekeeping gene; see primer sequences in **Table 2**)  Sequence of forward and reverse primers used for PCR amplificationACTBADAM10CALUCTNNB1DCTEDNRBPGCPRAB27ATRPM1TYRP1

Paper: PMC3398504
